Gene lists read by software from the paper's tables and supplementary files (Rummagene). Names were converted to human gene symbols, whatever the organism studied; row order is not kept.

Genes (10): ACHE, ACTA2, AGER, AKT1, CHRM1, HAVCR1, LHB, PTH, UGT1A10, UGT1A8
Column: DataSheet2.PDF-24-Gene_Symbol

Genes (5): BCL2, BECN1, CASP1, CASP3, CASP7
Column: DataSheet2.PDF-26-BCL2

Genes (5): CCL2, CD36, CDH1, CYCS, EPO
Column: DataSheet2.PDF-27-CASP7

Genes (5): FASN, GJA1, GPT, HAVCR1, HMGB1
Column: DataSheet2.PDF-28-Unnamed_3

Genes (6): JAK2, LCN2, MAP1LC3B, MPO, MTOR, NFE2L2
Column: DataSheet2.PDF-30-Unnamed_3

Genes (8): NFE2L2, NLRP3, NPHS1, OGA, PLIN2, PPARA, PPARGC1A, PRKCA
Column: DataSheet2.PDF-31-Unnamed_3

Genes (5): PRKCZ, PTGS2, RELA, SIRT1, SQSTM1
Column: DataSheet2.PDF-32-PRKCZ

Genes (10): BECN1, CAT, DDIT3, EIF2AK3, ELF2, TNF, TP53, VIM, VNN1, WT1
Column: DataSheet2.PDF-34-TNF

Paper: PMC11155304
